Paper: PMC7982650 (part 32 of 45)
Source: Rummagene, which extracts columns of genes from supplementary tables. Genes are given as human symbols even where the study used another organism, and not in the table's order.

Column: Data_Sheet_2.xlsx-Table_S7-Unnamed_9
Caption: (Ishigaki et al., 2020). The details of the two GWAS data are provided in **Supplementary Table 1**  Click here for additional data file
Genes (1827): A1CF, AADACL4, AAK1, ABCA10, ABCA4, ABCA5, ABCB10, ABCB9, ABCC8, ABCD2, ABHD14A-ACY1, ABHD14B, ABHD2, ABI2, ABL2, ABLIM1, ABLIM3, ACKR1, ACMSD, ACOT6, ACOT7, ACTL6B, ACTR3B, ACVR2B, ADAM11, ADAM19, ADAM22, ADAM23, ADAM9, ADAMTS16, ADAMTS18, ADAMTS5, ADAMTSL1, ADARB1, ADCY1, ADCY9, ADD2, ADGRB3, ADGRF4, ADGRL1, ADGRV1, AFAP1L2, AFF3, AFG2A, AGAP2, AGK, AHCTF1, AHCYL2, AHI1, AHNAK2, AHSG, AIG1, AIM2, AIMP1, AK4, AK9, AKAIN1, AKAP12, AKAP9, AKT2, AKT3, ALDH1A2, ALOX5, ALS2, AMBN, AMPH, AMY2B, ANAPC10, ANAPC7, ANGPTL7, ANK1, ANK3, ANKH, ANKLE1, ANKRD18B, ANKRD27, ANKRD28, ANKRD36, ANKRD36C, ANKRD46, ANKRD6, ANKS1B, ANKS4B, ANKS6, ANP32E, ANXA11, ANXA6, AP2A2, AP3B2, AP4S1, APBA1, APBA2, APLP2, APMAP, APPL1, APRT, AQP3, AQP7, ARFGEF3, ARHGAP29, ARHGAP44, ARHGEF10L, ARHGEF12, ARHGEF25, ARID1B, ARID3B, ARIH1, ARL1, ARL4D, ARMC8, ARMH4, ARPP21, ARSJ, ART3, ARV1, ARVCF, ASAH2B, ASGR1, ASH1L, ASPH, ASPHD1, ASTN1, ASTN2, ATAD5, ATCAY, ATOSA, ATP2B1, ATP2B2, ATP4A, ATP5F1B, ATP5IF1, ATP5MG, ATP7B, ATP8A2, ATP8B2, ATP9A, AUTS2, B3GNT4, B4GALNT1, B4GALNT2, B4GALT6, BARHL1, BARHL2, BBC3, BCL7A, BCLAF1, BDH1, BDNF, BDP1, BEGAIN, BEND6, BEND7, BEST3, BICD1, BICDL1, BICRAL, BID, BLTP3B, BMPER, BOLL, BORCS7, BPHL, BPIFB4, BPTF, BRAF, BRD1, BRINP1, BRINP3, BRSK2, BSN, BTG1, C14orf132, C15orf40, C15orf62, C16orf95, C19orf12, C1D, C1QL3, C1orf21, C2CD5, C2orf15, C2orf69, C3orf49, C3orf70, C5orf46, C6orf141, C8orf34, C9orf72, CA10, CA11, CA4, CA9, CABP1, CACNA1A, CACNA1B, CACNA1C, CACNA1D, CACNA1I, CACNB2, CACNB3, CACNG2, CADM1, CADM2, CADM3, CADPS, CADPS2, CALCB, CALM1, CALN1, CAMK1, CAMK1D, CAMK2B, CAMK2D, CAMK4, CAMKK1, CAMKK2, CAMSAP1, CAMSAP3, CAMTA1, CAP2, CAPN11, CARMIL1, CARNMT1, CASP8AP2, CATSPER2, CBFA2T3, CBLB, CBLN1, CBLN3, CBX6, CC2D1A, CCDC116, CCDC12, CCDC134, CCDC136, CCDC175, CCDC200, CCDC28B, CCDC6, CCDC85C, CCDC88B, CCDC89, CCNC, CCNG2, CCNH, CCNI, CCNJL, CCNP, CCSER1, CCT2, CD3G, CD47, CD59, CD80, CDC25B, CDC42BPA, CDC42BPG, CDC50A, CDC6, CDC7, CDH10, CDH15, CDH18, CDH22, CDH7, CDHR3, CDK14, CDK8, CDON, CDR2, CDYL2, CEBPG, CECR2, CELA3A, CELF1, CELF3, CELF4, CELF5, CEMIP, CEMIP2, CENPK, CEP104, CEP112, CEP164, CEP170B, CEP20, CEP70, CERKL, CERS5, CERS6, CFAP161, CFAP299, CFAP74, CFC1, CGN, CHAD, CHAF1B, CHD1, CHD7, CHD9, CHGB, CHKB, CHPT1, CHRD, CHRNA2, CHRNA6, CHRNB3, CHST8, CIAO3, CIBAR1, CILP, CIMIP7, CIP2A, CIT, CITED2, CKLF-CMTM1, CKMT1B, CLASP1, CLASP2, CLDN3, CLEC4G, CLGN, CLIP1, CLOCK, CLSTN1, CLSTN3, CLTB, CLVS1, CLVS2, CLYBL, CMSS1, CNNM1, CNNM4, CNOT2, CNOT4, CNOT6, CNOT9, CNPY1, CNR1, CNRIP1, CNTFR, CNTN1, CNTN4, CNTN6, COA1, COG6, COL13A1, COL19A1, COL21A1, COL26A1, COL27A1, COL6A1, COMMD1, COPG1, COPS3, COQ8A, CORO2A, CORO6, COX7A2L, CPAP, CPE, CPEB3, CPLX1, CPLX2, CPLX3, CPNE9, CPSF6, CPVL, CRB1, CRMP1, CROCC, CRPPA, CRTAC1, CRTAM, CRTC1, CRYM, CSRP3, CTBP2, CTDSPL, CTIF, CTNNB1, CTNNBIP1, CTNND2, CUEDC2, CUX1, CXCL13, CYB5A, CYB5D2, CYFIP2, CYP11A1, CYP17A1, CYP26B1, CYP39A1, CYP4Z1, DAAM1, DAB1, DAB2IP, DACT1, DALRD3, DAZAP1, DDX31, DEFB134, DEGS2, DENND4A, DENND5B, DENND6B, DESI2, DGCR8, DGKD, DGKE, DGKG, DGKI, DHRS7, DHRS7C, DHX36, DIRAS2, DISP2, DIXDC1, DLGAP1, DLGAP3, DLX3, DMAP1, DMTN, DMXL2, DNAJC12, DNAJC2, DNAJC28, DNAJC8, DNM1, DNM3, DOCK3, DOK4, DOK6, DOK7, DOP1B, DPF3, DPP6, DPY19L2, DRICH1, DSCC1, DUOX1, DUXA, DYNC1H1, DYNC1I1, DYNC1LI1, DYRK1A, DZIP1, EBF1, ECHDC2, ECSIT, EEF1A2, EEF2K, EEIG2, EFNA5, EFR3A, EGR1, EHBP1, EIF3H, EIF3J, EIF3M, ELK3, ELMO2, ELMOD2, ELOVL4, ELP3, ELP4, EML5, EML6, EN2, ENO2, ENO3, ENSA, ENTREP2, EOMES, EPB41, EPB41L3, EPB41L5, EPC1, EPHA4, EPHA6, EPHA7, EPHB1, EPS15L1, ERBB4, ERC1, ERC2, ERCC8, ERH, ERRFI1, ESF1, ESPN, ESYT2, ESYT3, ETV1, EVL, EXOSC1, EXPH5, EXT1, EXTL3, EZH2, FABP7, FADS6, FAM110B, FAM131C, FAM135B, FAM13A, FAM153A, FAM168B, FAM184A, FAM185A, FAM204A, FAM209B, FAM20B, FAM78B, FASN, FAT2, FAXC, FBLN7, FBXL16, FBXL17, FBXL20, FBXO11, FBXO17, FBXO22, FBXO27, FBXO31, FBXO41, FBXO44, FBXW7, FGF12, FGF14, FGF17, FGF5, FGF9, FGFR1, FGGY, FHIP1A, FHIP2B, FKBP15, FLRT3, FLT3, FMN2, FNBP1, FOCAD, FOSB, FOXN3, FREM1, FREY1, FRMD6, FRRS1L, FRY, FSD2, FSTL4, FSTL5, FUT1, FUT8, FUT9, FXR2, FYB2, FZD3, FZD7, GABBR1, GABBR2, GABRA1, GABRA4, GABRA6, GABRB2, GABRB3, GABRD, GABRG2, GALNT12, GALNT13, GALNT17, GALNT18, GALNT5, GALNT7, GALNT9, GAP43, GARIN1B, GARIN6, GARNL3, GAS7, GATA4, GATC, GCNT1, GCOM1, GCSAML, GDAP1, GDAP1L1, GDNF, GFOD1, GFOD2, GFPT2, GFRA3, GGA2, GGCX, GGH, GGT7, GIPC2, GJB7, GJC1, GLB1L3, GLCCI1, GLCE, GLIS1, GLIS2, GLP1R, GLRX, GLRX3, GLS, GLS2, GMPS, GNA11, GNB3, GNB5, GNG3, GNPDA2, GNRH1, GNRH2, GNRHR, GOLGA7B, GOLGA8A, GOLGA8B, GORAB, GORASP2, GOSR1, GPAT4, GPATCH8, GPCPD1, GPHN, GPHRA, GPLD1, GPM6A, GPR107, GPR12, GPR135, GPR137C, GPR158, GPR162, GPR176, GPR22, GPR83, GPRC5C, GPRIN2, GPRIN3, GRAMD1B, GRB7, GRIA2, GRIA4, GRID2, GRIK2, GRIK5, GRIN1, GRIN2A, GRIN2C, GRK4, GRK5, GRM1, GRM4, GSE1, GSK3B, GTF2A1, GUCY1A2, H1-0, H1-10, H1-3, H2AC20, H2AZ2, H2BC5, H4C3, HACD2, HAUS5, HBA2, HCFC1R1, HCN1, HCN3, HDAC2, HEATR4, HECTD4, HECW1, HECW2, HERC1, HES7, HEXB, HEY1, HGD, HIC2, HIPK4, HIVEP2, HIVEP3, HK1, HK3, HLF, HMGCLL1, HNRNPD, HNRNPU, HOMER1, HOOK1, HPCAL1, HPCAL4, HS3ST1, HSD11B2, HSD17B13, HSF1, HSH2D, HSPA4L, HSPB7, HSPH1, HTR1E, HTR5A, HYCC2, ICA1, ICA1L, ICMT, IDE, IFNLR1, IFT52, IFTAP, IGF2BP2, IGFBP5, IGLON5, IGSF21, IGSF9, IGSF9B, IL16, IL17RE, IL20RB, IL2RB, ILRUN, IMMP1L, INA, INCENP, INO80D, INPP4A, INPP5A, INPP5J, INSM1, INSRR, IP6K2, IQSEC1, IQSEC3, IQUB, IRF6, ITGA3, ITM2B, ITPRIPL1, JAK1, JAKMIP2, JAML, JARID2, JCHAIN, JMJD1C, JMJD7-PLA2G4B, JPH1, JPH3, JPH4, JPT1, KANSL1, KASH5, KAZN, KBTBD12, KCNA1, KCNAB1, KCNAB2, KCNB1, KCNC1, KCND2, KCND3, KCNH1, KCNH2, KCNH7, KCNIP4, KCNJ11, KCNJ12, KCNJ3, KCNJ6, KCNJ9, KCNK1, KCNK12, KCNK3, KCNK9, KCNMB4, KCNN2, KCNQ2, KCNT1, KCP, KCTD2, KCTD5, KCTD8, KDM2A, KDM4C, KDM6B, KIAA0319, KIAA0513, KIAA0586, KIAA1549L, KIAA1586, KIAA1614, KIF12, KIF1B, KIF26B, KIF3A, KIF3C, KIF5A, KIF5C, KIFBP, KIFC2, KLHDC10, KLHDC8A, KLHL29, KLHL3, KLHL7, KMT2A, KMT5B, KNDC1, KREMEN2, KRT18, KRT31, KSR2, LAG3, LAMB1, LAMC1, LAMC2, LCA5, LCN8, LCOR, LCORL, LCT, LDAF1, LDLRAD3, LDLRAD4, LDLRAP1, LEMD1, LGALSL, LGI1, LHFPL4, LHFPL6, LIMA1, LIN7A, LIN7C, LMAN1L, LMX1A, LONRF2, LOXHD1, LPAR3, LPCAT4, LRBA, LRCH1, LRCH3, LRFN2, LRPPRC, LRRC26, LRRC37A3, LRRC37B, LRRC3B, LRRC41, LRRC49, LRRC8E, LRRN2, LRRN4, LRRN4CL, LRRTM3, LRSAM1, LRWD1, LSAMP, LTA4H, LTO1, LUC7L3, LURAP1L, LXN, LY6G5B, LYST, LZTS3, MAB21L1, MACO1, MACROD2, MACROH2A2, MAF1, MAGI1, MAGI2, MAL2, MAML1, MAML3, MAN1C1, MAP1B, MAP2, MAP2K4, MAP3K21, MAP3K5, MAP3K9, MAP4K3, MAP9, MAPK8IP2, MAPK8IP3, MAPKBP1, MAPT, MARF1, MARK4, MAST1, MATCAP2, MBD5, MCF2L, MCF2L2, MCTP1, MCU, MDGA1, ME3, MED12L, MED13L, MED24, MED4, MEGF11, MEGF8, MEIS1, METTL14, METTL24, METTL27, MFAP5, MFSD6, MGLL, MICAL2, MICAL3, MICU1, MICU3, MIMS1, MINDY2, MKRN2OS, MLH1, MLLT3, MLXIPL, MMP1, MMP24, MNAT1, MNS1, MOCS2, MORN1, MOSMO, MPP3, MPP4, MPP7, MPRIP, MPZL3, MRAP2, MREG, MRGPRX2, MRLN, MROH1, MSR1, MSRA, MSRB3, MTCL1, MTCL2, MTCL3, MTF1, MTHFD1L, MTMR7, MTRES1, MTSS1, MTUS2, MUC4, MUC6, MVD, MXD1, MXD4, MYCBP2, MYEF2, MYH10, MYL6B, MYO5A, MYO5C, MYRFL, MYRIP, MYT1, MYT1L, N4BP1, N4BP3, NAB1, NALF1, NAPA, NAPB, NAV3, NBEA, NBPF8, NCAPH2, NCKAP1, NCKIPSD, NCR3LG1, NDOR1, NDRG3, NDRG4, NDST3, NDUFA10, NDUFA6, NDUFC2-KCTD14, NDUFS1, NEBL, NEDD4L, NEDD8-MDP1, NEGR1, NEK4, NELL2, NETO2, NEURL1, NEUROD2, NFIA, NFIB, NFIC, NFIX, NFYC, NIN, NIPAL1, NIPAL3, NISCH, NKAIN2, NKX6-3, NLGN1, NME6, NME7, NMNAT2, NMT2, NNMT, NOL4, NOP14, NOP9, NOVA1, NOX3, NPAS4, NPFFR1, NPHP4, NPIPA1, NPIPB5, NPR2, NPTN, NPTX1, NQO2, NR1D1, NR1D2, NR2C1, NR3C1, NR3C2, NRBF2, NREP, NRG1, NRG2, NRG4, NRIP3, NRN1, NRXN1, NRXN2, NRXN3, NSD1, NSF, NSG1, NSG2, NSMAF, NT5C1A, NTF3, NTRK1, NTRK2, NTRK3, NUBP1, NUDT12, NUDT21, NUP160, NUP54, NUP88, NXN, NXPH3, NYAP2, NYNRIN, OBSCN, OGA, OGDH, OGN, OIT3, OLFM1, OLFM3, ONECUT2, OPCML, OPRK1, OPRM1, OR2L2, OR52I1, OR8G5, ORAI2, OSBP, OSBPL6, OSBPL8, OTUD7A, OXR1, P2RY2, P3H3, PACS1, PACSIN1, PAG1, PAICS, PAIP2B, PAK1, PAK5, PAM, PAN3, PANK1, PANX2, PATJ, PAX6, PAXIP1, PBX1, PCBD2, PCBP3, PCCA, PCLO, PCM1, PCNX2, PCOLCE, PCP2, PCSK2, PCSK9, PDCD11, PDE10A, PDE1A, PDE3A, PDE3B, PDE4A, PDE4DIP, PDIA2, PDK2, PDP1, PDXDC1, PDZD7, PDZK1, PELI2, PELP1, PER3, PET117, PEX6, PFKM, PGAP1, PGBD5, PGM2L1, PHACTR3, PHF3, PHIP, PHKB, PHTF1, PHYHIP, PI4KA, PIGL, PIGZ, PIK3C3, PIN1, PIP5K1B, PIP5K1C, PIP5KL1, PISD, PITPNM3, PKD1, PKIA, PKIB, PKMYT1, PKN3, PKNOX2, PLA2R1, PLAA, PLCB1, PLCB4, PLCL2, PLCXD3, PLD5, PLEKHA6, PLEKHD1, PLEKHG5, PLEKHO1, PLGLB1, PLK5, PLXNA2, PLXNB2, PLXNC1, PM20D2, PODNL1, POLB, POLE, POLG, POLQ, POLR3B, POMT2, POT1, POU2F1, PPARGC1B, PPFIA1, PPFIA3, PPFIA4, PPIP5K1, PPM1D, PPM1E, PPM1F, PPM1H, PPM1K, PPM1L, PPME1, PPP1R13B, PPP1R14D, PPP1R1A, PPP1R1C, PPP1R9B, PPP2R2C, PPP2R2D, PPP3CA, PPP3CB, PPP4C, PPWD1, PREPL, PRF1, PRICKLE1, PRKAG2, PRKAR1B, PRKCB, PRKCE, PRKCZ, PRMT8, PRMT9, PRPF31, PRPF40B, PRPF6, PRR16, PRR35, PRSS3, PRSS51, PSD, PSD3, PSG1, PSG6, PSIP1, PSMA1, PSMC2, PTEN, PTGR1, PTK2B, PTMS, PTPN20, PTPN4, PTPN9, PTPRA, PTPRB, PTPRN2, PTPRR, PTS, PURA, PURB, PWWP2A, QSOX1, R3HDM1, R3HDM2, RAB11A, RAB11FIP3, RAB15, RAB26, RAB28, RAB37, RAB3C, RAB3IP, RAB5B, RABGAP1L, RAD18, RAD52, RADIL, RALGPS1, RALGPS2, RALYL, RAP1GAP, RAP1GAP2, RAPGEF4, RASGEF1A, RASGEF1C, RASGRF1, RASGRP1, RASL11B, RASSF7, RAVER2, RAX2, RB1CC1, RBAK-RBAKDN, RBFOX1, RBFOX2, RBFOX3, RBL1, RBM18, RBM26, RBM4, RC3H2, RCAN2, RCAN3, RECQL4, REEP1, REEP3, RELN, RER1, REV1, REV3L, RFC3, RFNG, RFX3, RFXAP, RGS11, RGS17, RGS7, RGS7BP, RHBDL3, RHBG, RHOD, RHOF, RIMS1, RIMS2, RING1, RIPK1, RIT2, RITA1, RMND5A, RNF103-CHMP3, RNF112, RNF122, RNF139, RNF144A, RNF146, RNF150, RNF152, RNF182, RNF185, RNF20, RNF212, RNF43, RNGTT, RNLS, ROCK2, ROR1, RORA, RPAP2, RPH3A, RPH3AL, RPP14, RPRD2, RPRML, RRAGD, RSBN1, RSF1, RSPO3, RTN1, RTN4IP1, RTN4R, RTN4RL1, RUNDC3B, RUNX1T1, RUSF1, RYK, RYR2, S100A7, SAMD14, SBK1, SCAF1, SCAI, SCAMP5, SCGN, SCN1A, SCN1B, SCN2A, SCN3A, SCN4B, SCN8A, SCNN1G, SCP2, SEC31B, SEC63, SEL1L3, SELENOO, SEMA3G, SEMA6B, SEMA6C, SERGEF, SERINC4, SETBP1, SEZ6, SEZ6L, SEZ6L2, SF3A3, SF3B6, SFI1, SFRP1, SFTPA2, SFTPB, SGCA, SGCB, SGCE, SGCZ, SGPP2, SGSM1, SH2B1, SH3BP5, SH3BP5L, SH3GL2, SHANK1, SHANK3, SHF, SHISA8, SHPRH, SHROOM3, SIDT1, SIMC1, SIN3B, SIRAL1, SKI, SKIC3, SLC12A2, SLC12A5, SLC16A10, SLC16A9, SLC17A4, SLC17A7, SLC22A31, SLC23A2, SLC25A27, SLC25A4, SLC26A1, SLC26A5, SLC35F3, SLC35F4, SLC35G2, SLC36A1, SLC38A1, SLC39A6, SLC3A1, SLC41A2, SLC43A2, SLC4A1, SLC4A10, SLC4A4, SLC5A1, SLC5A5, SLC60A1, SLC66A2, SLC67A2, SLC6A15, SLC6A17, SLC6A7, SLC7A14, SLC7A8, SLC8A2, SLC9A1, SLC9A5, SLC9B2, SLF1, SLIT3, SLITRK5, SMARCA2, SMARCD2, SMC5, SMG1, SMIM20, SMPD3, SMPDL3B, SMR3B, SMYD3, SNAP25, SNAP29, SNAP91, SNCA, SNCAIP, SNCB, SNED1, SNRK, SNRPF, SNTG1, SNURF, SNX25, SNX31, SOCS5, SORBS2, SOS1, SPAG7, SPATA6L, SPATC1, SPATS2, SPHKAP, SPIRE2, SPOCK1, SPOCK2, SPON2, SPOP, SPPL3, SPRN, SPTAN1, SPTB, SPTBN2, SPTBN4, SPTBN5, SRGAP2B, SRGAP2C, SRGAP3, SRRM3, SRRM4, SRRM5, SSBP2, SSBP3, SSR1, SSTR2, SSX2IP, ST7, ST8SIA1, ST8SIA3, ST8SIA5, STAC, STAG1, STAM, STAU2, STK10, STK31, STK39, STMN2, STMN3, STRBP, STT3A, STUB1, STX12, STX1A, STX1B, STX3, STXBP1, STXBP5, STXBP5L, SULT1A1, SUN1, SUPT5H, SUSD4, SUSD6, SV2A, SV2B, SVEP1, SVOP, SYBU, SYCP2L, SYN2, SYN3, SYNE1, SYNE2, SYNE4, SYNGR1, SYNGR4, SYNPR, SYT1, SYT12, SYT13, SYT14, SYT2, SYT4, SYT7, SYT9, SYTL1, TAF1B, TAF4, TAFA5, TAGLN3, TARBP1, TARBP2, TBC1D16, TBC1D7, TBC1D8, TBC1D9, TBP, TBX5, TCAF1, TCF4, TCP11L1, TDP1, TDP2, TEKTIP1, TENM3, TENT5B, TET1, TEX35, TFR2, TGFBR3L, TGOLN2, THEM4, THOC3, THOC7, THUMPD2, TIAM1, TIMM13, TIMM23B, TIMP4, TLCD3B, TLE2, TLE5, TLL1, TLX2, TMC2, TMCO2, TMEM120B, TMEM145, TMEM151B, TMEM161B, TMEM163, TMEM178A, TMEM18, TMEM229B, TMEM237, TMEM266, TMEM51, TMEM59L, TMEM61, TMEM62, TMEM63C, TMEM9, TMOD1, TMOD2, TNFRSF25, TNNC2, TNRC6A, TNRC6B, TNRC6C, TOLLIP, TOMM22, TOP6BL, TOR1AIP2, TP53BP1, TP73, TPM1, TPM4, TRAK1, TRAPPC3, TRERF1, TRHDE, TRIM17, TRIM32, TRIM37, TRIM50, TRIM55, TRIM67, TRIM7, TRIM72, TRIM9, TRIO, TRIP4, TRMT11, TRMT1L, TRMT9B, TROAP, TRPC1, TRPM3, TRRAP, TSC1, TSHZ1, TSKS, TSKU, TSPAN15, TSPAN18, TSPAN5, TSPAN9, TTBK2, TTC19, TTC21B, TTC3, TTC39B, TTC39C, TTC7B, TTC9, TTC9B, TTF1, TTR, TUBA3D, TUBA4A, TUBA8, TUBB4A, TUFM, TUSC3, TUT4, TXNDC16, TYW1, TYW3, UBA5, UBAP1, UBAP1L, UBAP2L, UBASH3B, UBE2H, UBE2QL1, UBR3, UBTD2, UFM1, ULK1, UNC13A, UNC13C, UNC50, UNC5A, UNC79, UNC80, UNCX, UQCC5, USP20, USP28, USP3, USP42, USP44, USP45, USP46, USP48, USP49, UTP23, UXS1, VAPB, VAT1L, VAX2, VCF1, VDAC2, VEPH1, VIPR1, VIRMA, VLDLR, VPS13A, VPS26A, VPS45, VPS53, VPS72, VSNL1, VSX1, VWA8, VWC2, WAC, WASF1, WASF3, WDR12, WDR33, WDR37, WDR47, WDR48, WDR73, WDR76, WDR83OS, WFIKKN2, WNK2, WSCD2, XKR4, XKR6, XKR7, XPO7, XPOT, XRRA1, XYLB, YEATS2, YIPF7, YLPM1, YPEL1, ZBED11, ZBTB18, ZBTB20, ZBTB32, ZBTB38, ZBTB4, ZBTB46, ZC3H14, ZDBF2, ZDHHC13, ZDHHC2, ZDHHC3, ZEB1, ZFP90, ZFPM2, ZFYVE21, ZFYVE28, ZFYVE9, ZIC1, ZIC2, ZIC4, ZIC5, ZIK1, ZIM2, ZNF10, ZNF20, ZNF230, ZNF251, ZNF26, ZNF273, ZNF33B, ZNF346, ZNF385B, ZNF385D, ZNF418, ZNF430, ZNF438, ZNF451, ZNF483, ZNF487, ZNF493, ZNF501, ZNF507, ZNF519, ZNF521, ZNF532, ZNF549, ZNF554, ZNF556, ZNF573, ZNF586, ZNF589, ZNF600, ZNF614, ZNF618, ZNF621, ZNF623, ZNF627, ZNF675, ZNF704, ZNF714, ZNF737, ZNF774, ZNF783, ZNF789, ZNF792, ZNF804A, ZNF814, ZNF821, ZNF83, ZNF85, ZNF862, ZNF91, ZNRF3, ZPBP, ZRANB2, ZSWIM5

Column: Data_Sheet_2.xlsx-Table_S8-Table_S8_Gene_list_of_each_cell_type_used_for_LDSC-cts_analysis_in_GSE136103
Caption: (Ishigaki et al., 2020). The details of the two GWAS data are provided in **Supplementary Table 1**  Click here for additional data file
Genes (2037): A2M, A4GALT, AAMDC, AASS, ABCD4, ABCG1, ABCG2, ABHD17A, ABHD6, ABI2, ABL2, ABLIM1, ABLIM3, ABO, ACACB, ACAT1, ACE, ACKR1, ACKR3, ACKR5, ACR, ACTN1, ACTN4, ACVR2B, ACVRL1, ADAM15, ADAMTS1, ADAMTS18, ADAMTS4, ADAMTS6, ADAMTS7, ADAMTS9, ADAMTSL1, ADARB1, ADCY4, ADD1, ADGRA2, ADGRF5, ADGRG1, ADGRG6, ADGRL2, ADGRL4, ADIRF, ADM, ADM5, ADRM1, AFAP1, AFAP1L1, AFAP1L2, AFDN, AFF1, AGAP3, AGPAT1, AGRN, AHDC1, AHNAK, AHNAK2, AHR, AIDA, AIF1L, AK1, AK2, AKAP12, AKIP1, AKR1C3, AKT1S1, AKT3, ALDH1A1, ALDH7A1, ALPK3, ALPL, ALS2CL, AMOTL1, AMOTL2, ANAPC13, ANGEL1, ANGPT2, ANGPTL2, ANGPTL4, ANKRD28, ANKRD29, ANKRD40, ANKRD50, ANKRD65, ANO10, ANO2, ANO6, ANXA2, ANXA5, AOC3, AOPEP, AP1S1, AP2A2, AP2B1, AP2M1, AP2S1, AP4M1, APBB2, APLNR, APLP2, APOD, APOL1, APOL3, APOL4, APOLD1, APP, AQP1, AQP7, ARAP3, ARC, ARGLU1, ARHGAP18, ARHGAP20, ARHGAP23, ARHGAP29, ARHGAP31, ARHGEF10, ARHGEF12, ARHGEF15, ARHGEF28, ARHGEF7, ARID5B, ARL13B, ARL15, ARL2, ARL3, ARL4A, ARL6IP1, ARPC1A, ARRB1, ARRDC3, ASAP1, ASAP2, ASL, ASPH, ASRGL1, ASS1, ASXL1, ATAD3C, ATF4, ATL3, ATN1, ATOH8, ATOX1, ATP1A1, ATP1B3, ATP2B4, ATP5F1C, ATP5ME, ATP5PF, ATP8B1, ATXN3, B4GAT1, BAALC, BACE2, BAD, BAG3, BAG5, BAHCC1, BAIAP2, BANF1, BAZ2B, BCAM, BCAP29, BCAR1, BCAR3, BCL3, BCL6B, BCL7C, BCR, BDH2, BDKRB2, BEND7, BLMH, BMERB1, BMP1, BMP4, BMP6, BMPR2, BNC2, BNIP2, BNIP3, BOC, BOD1, BORCS7, BRI3, BRK1, BSG, BST2, BTBD3, BTBD6, BTBD7, BTF3, BTNL9, BZW2, C11orf96, C14orf132, C1QTNF1, C1QTNF9, C1orf115, C1orf167, C1orf21, C1orf54, C20orf204, C20orf96, C2CD2, C2CD4B, C3orf70, C5orf24, C6orf141, C7, C8orf33, C8orf58, CA4, CA8, CACHD1, CACNA1C, CACNG8, CADM3, CADPS2, CALCOCO2, CALCRL, CALD1, CALHM2, CALHM5, CALM1, CALR, CALU, CAMLG, CAMSAP2, CAMTA1, CANX, CAPN11, CAPNS1, CAPZA2, CARD10, CARD19, CARD6, CARD8, CARHSP1, CASKIN2, CAST, CASTOR1, CAV1, CAV2, CAVIN1, CAVIN2, CAVIN3, CBR3, CBX2, CBY1, CCDC124, CCDC149, CCDC178, CCDC25, CCDC3, CCDC39, CCDC47, CCDC50, CCDC68, CCDC80, CCDC85A, CCDC85B, CCL14, CCL16, CCL2, CCL23, CCM2L, CCN1, CCN2, CCND1, CCNY, CCNYL1, CCPG1, CCT6A, CCT7, CD109, CD151, CD200, CD300LG, CD320, CD34, CD36, CD40, CD59, CD63, CD81, CD9, CD93, CDA, CDC14B, CDC27, CDC37, CDC42BPA, CDC42BPB, CDC42EP1, CDC42EP2, CDC42EP3, CDC42EP4, CDC42EP5, CDC50A, CDH13, CDH24, CDH5, CDIPT, CDK1, CDK17, CDK2AP1, CDKN1A, CDKN1C, CDKN3, CDR2L, CEBPD, CEBPG, CEMIP2, CENPB, CEP112, CEP68, CETP, CFAP20, CFAP36, CFDP1, CFH, CFI, CFL2, CHD7, CHMP2A, CHMP3, CHMP4B, CHMP5, CHN1, CHRM3, CHST1, CHST15, CHSY1, CIBAR1, CISD1, CLASP1, CLDN15, CLDN5, CLEC14A, CLEC1A, CLEC2B, CLEC3B, CLIC4, CLIC5, CLSTN1, CLTA, CLTC, CLU, CMIP, CMSS1, CMTM8, CNIH1, CNIH4, CNKSR3, CNN3, CNOT12, CNPY4, CNRIP1, CNTLN, CNTNAP3, CNTNAP3B, COL15A1, COL18A1, COL21A1, COL4A1, COL4A2, COL6A1, COL6A2, COL8A1, COMT, COPRS, COPS2, COPS8, COX5B, COX6C, COX7A1, CPAMD8, CPD, CPE, CPLX1, CPNE2, CPNE3, CPNE5, CPNE8, CPT1C, CPXM2, CRACDL, CRACR2B, CRBN, CRHBP, CRIM1, CRIP2, CRISPLD1, CRK, CRTAC1, CRTAP, CRYBG3, CSGALNACT1, CSNK1A1, CSNK1E, CSRP1, CSRP2, CTBP2, CTDSP2, CTHRC1, CTIF, CTNNA1, CTNNAL1, CTNNB1, CTNND1, CTSF, CTSL, CTTN, CTTNBP2NL, CX3CL1, CXCL12, CXCL2, CXXC4, CYB5A, CYB5D1, CYB5D2, CYB5R3, CYBRD1, CYFIP1, CYSTM1, CYTH2, CYTH3, CYTL1, CYYR1, CZIB, DAAM1, DAB2, DAB2IP, DAD1, DAG1, DAPK3, DBN1, DCHS1, DCLK2, DCTN1, DCTN2, DCTN6, DCTPP1, DCUN1D3, DDAH2, DDRGK1, DEAF1, DENND2C, DENND3, DENND5A, DEPP1, DEXI, DGAT1, DGKE, DGKH, DHH, DHRS3, DHRS7B, DIPK1B, DIPK2A, DIXDC1, DLC1, DLG2, DLL1, DLL4, DMWD, DNAJA1, DNAJB4, DNAJC18, DNASE1L3, DNM3, DOC2B, DOCK1, DOCK4, DOCK6, DOCK9, DOK4, DOK5, DOLK, DONSON, DPM3, DPY19L4, DPYSL2, DPYSL3, DST, DSTN, DTD1, DUSP14, DUSP23, DUSP6, DUT, DYNC1I2, DYNC1LI2, DYNC2H1, DYNC2I1, DYNLL1, DYNLRB1, DYRK3, DYSF, EBF1, EBF3, EBPL, ECE1, ECI2, ECRG4, EDF1, EDN1, EDNRB, EEF2K, EFCAB14, EFCC1, EFEMP2, EFHC1, EFNA1, EFNB2, EGFL7, EGLN1, EGLN2, EGLN3, EGR1, EGR3, EHD2, EHD4, EI24, EID1, EIF2S2, EIF3J, EIF4A1, EIF4B, EIF4G1, EIF4G2, EIF4G3, EIF5A, EIF5B, ELFN1, ELK3, ELMO1, ELN, ELOC, EMC2, EMCN, EML1, EML3, EMP1, EMP2, ENAH, ENDOD1, ENDOU, ENDOV, ENG, ENPP2, ENTPD1, ENTREP3, ENY2, EOGT, EPAS1, EPB41L4A, EPHA2, EPHA4, EPHB4, EPHX1, EPHX4, EPN1, EPN2, EPS8, ERC1, ERF, ERG, ERH, ERICH1, ESAM, ESD, ESF1, ESM1, ETFRF1, ETS1, ETS2, EVA1A, EVA1B, EVA1C, EXD3, EXOC3L1, EXOC6, EXOC6B, EXT2, EXTL2, F11R, F2R, F2RL3, FABP4, FABP5, FADS3, FAM107A, FAM110D, FAM114A1, FAM124A, FAM124B, FAM131A, FAM13C, FAM167B, FAM171A1, FAM171B, FAM174A, FAM219A, FAM241A, FAM43A, FAM89A, FANCL, FAP, FAT4, FBLIM1, FBLN2, FBN1, FBXL7, FCGRT, FCHO2, FCN3, FDPS, FERMT2, FEZ2, FGD5, FGD6, FGF12, FGF2, FGFR1, FHOD1, FILIP1, FIS1, FJX1, FKBP10, FKBP1A, FKBP1B, FKBP1C, FKBP2, FKBP7, FKBP9, FLI1, FLNB, FLOT1, FLRT2, FLT1, FLT4, FLYWCH2, FMNL2, FMNL3, FMO2, FN1, FNBP1L, FNDC4, FNIP2, FOS, FOSB, FOXC1, FOXO1, FOXP1, FRA10AC1, FRMD4A, FRMD4B, FRMD8, FRY, FSCN1, FSTL1, FURIN, FUT1, FXYD6, FZD4, FZD6, FZD8, G6PC3, GAB1, GABARAPL2, GABBR1, GABPA, GABRD, GADD45A, GADD45G, GADD45GIP1, GALE, GALNT15, GALNT18, GAPDH, GAR1, GARRE1, GAS2L1, GAS6, GASK1B, GATA2, GBP4, GBP7, GCNT2, GDF3, GDPD5, GET1, GFOD1, GFOD2, GGCT, GGT5, GIMAP1, GIMAP4, GIMAP5, GIMAP6, GIMAP7, GIMAP8, GINM1, GIPC2, GIPC3, GIT1, GJA1, GJA4, GJA5, GLRX5, GLT8D2, GMDS, GNA11, GNA14, GNAI1, GNAI2, GNAQ, GNAS, GNB1, GNB2, GNB4, GNG11, GNG12, GNG5, GNL1, GOLIM4, GOLM1, GPIHBP1, GPM6A, GPR146, GPR161, GPR4, GPRC5A, GPRC5B, GPRC5C, GPX3, GPX8, GRAMD1A, GRAP, GRB10, GRK5, GRN, GRPEL2, GSDMD, GSK3A, GSN, GSTA4, GSTO2, GSTT2B, GTF2I, GUK1, GULP1, H1-0, H1-10, H2AX, HABP4, HACD3, HAPLN3, HBEGF, HDAC7, HDLBP, HEBP1, HECW2, HEG1, HERC2, HES1, HEY1, HGSNAT, HHEX, HID1, HIF3A, HILPDA, HIP1, HIP1R, HIPK2, HLA-E, HLX, HMBOX1, HMG20B, HMGB1, HNRNPA3, HNRNPD, HOMER3, HOXA3, HOXA4, HOXA5, HOXB2, HOXB3, HOXB4, HOXB5, HOXB6, HOXB7, HOXD1, HOXD8, HPCAL1, HRAS, HRCT1, HRH1, HS3ST1, HSBP1, HSD17B12, HSP90AB1, HSP90B1, HSPA12B, HSPA1A, HSPA1B, HSPA2, HSPB1, HSPG2, HTRA1, HTRA2, HYAL1, HYAL2, ICA1, ICAM2, ICAM4, ID1, ID3, IER2, IER3, IER3IP1, IER5, IER5L, IFI16, IFI27, IFI27L1, IFI44, IFI44L, IFI6, IFIT1, IFIT3, IFITM1, IFITM2, IFITM3, IFT122, IFT43, IFTAP, IGF1R, IGF2, IGFBP2, IGFBP3, IGFBP4, IGFBP5, IGFBP6, IGFBP7, IKBIP, IL11RA, IL15RA, IL17RD, IL1R1, IL33, IL6ST, IMPDH2, INF2, INHBB, INKA1, INKA2, INO80C, INPP1, INSR, INTS3, INTS6, IPO11, IQCK, IQCN, IRX3, ISG15, ISLR, ITGA1, ITGA10, ITGA2, ITGA3, ITGA5, ITGA6, ITGA9, ITGB1, ITGB4, ITM2B, ITPRID2, ITPRIP, ITPRIPL2, IZUMO1, JAG1, JAG2, JAM2, JAM3, JCAD, JMJD1C, JUN, JUP, KALRN, KANK2, KANK3, KAT2A, KAZN, KBTBD2, KCNC4, KCNJ12, KCNJ2, KCNN3, KCTD10, KCTD12, KCTD15, KCTD3, KDELR1, KDR, KHDRBS3, KIAA1217, KIAA1671, KIF13A, KIF17, KIF1C, KIF26A, KIF3C, KIF9, KIFC3, KITLG, KL, KLC1, KLF10, KLF11, KLF2, KLF4, KLF7, KLF9, KLHDC10, KLHDC8B, KLHL20, KLHL3, KLHL5, KNOP1, KRT222, KRT27, KRTCAP2, KSR1, KTN1, LAMA4, LAMA5, LAMB1, LAMB2, LAMC1, LAP3, LAPTM4A, LAPTM4B, LATS2, LAYN, LCA5, LCN6, LDAF1, LDB2, LDHA, LDLR, LDLRAD3, LEPR, LEPROT, LGALS3, LGALSL, LHFPL6, LHX6, LIFR, LIMA1, LIMCH1, LIMK2, LIMS1, LIMS2, LIPE, LIX1L, LMAN1, LMBR1, LMCD1, LMNA, LMO2, LNX1, LOX, LOXL2, LPAR6, LPCAT2, LPP, LRATD1, LRATD2, LRCH1, LRG1, LRIG3, LRMDA, LRP5, LRP6, LRRC1, LRRC32, LRRC34, LRRC8A, LRRC8C, LRRFIP1, LSM2, LTBP3, LTBR, LTC4S, LTF, LUC7L, LUZP1, LXN, LY6H, LY6K, LY96, LYL1, LYPD5, LYRM4, MACF1, MAFB, MAGI1, MALL, MAML1, MAN1A1, MAN2C1, MANSC1, MAP1B, MAP1LC3A, MAP3K11, MAP3K13, MAP3K3, MAP3K6, MAP4, MAP4K4, MAP4K5, MAPK11, MAPK12, MAPK3, MARCKS, MARCKSL1, MAST4, MATN2, MBNL2, MCAM, MCC, MCF2L, MCFD2, MCTP1, MCUR1, MDFI, MDK, ME3, MECOM, MED19, MED31, MEF2A, MEF2C, MEIS1, MEIS2, MEOX1, MEOX2, MET, METAP2, METRN, MEX3A, MEX3D, MGLL, MGMT, MGP, MGST2, MGST3, MIB1, MIDN, MIMS2, MINDY2, MINDY4, MINK1, MKLN1, MKNK2, MLEC, MLF1, MLKL, MMAB, MMP14, MMP15, MMP16, MMP2, MMP28, MMRN1, MMRN2, MOB2, MORF4L1, MOV10L1, MPDZ, MPRIP, MPV17, MPZL1, MPZL2, MRFAP1, MRNIP, MRPL17, MRPL22, MRPL24, MRPL32, MRPL33, MRPS18C, MRPS21, MRTFB, MSRA, MSRB3, MSX1, MTCH1, MTCL2, MTHFD1L, MTLN, MTMR2, MTSS2, MTUS1, MTX2, MVB12A, MXD4, MXRA7, MYBBP1A, MYC, MYCN, MYCT1, MYG1, MYH10, MYH9, MYL12A, MYL12B, MYL6, MYL6B, MYL9, MYLK, MYO10, MYO15B, MYO1B, MYO1C, MYO1D, MYO1E, MYO5C, MYO6, MYOF, MYOZ3, MYRIP, MZT2B, NAA20, NAA38, NALF1, NANS, NAPRT, NASP, NAV1, NAV3, NBL1, NCKAP1, NCKIPSD, NCOA7, NDN, NDRG1, NDRG2, NDRG4, NDST1, NDUFA12, NDUFA8, NDUFB1, NDUFB4, NDUFB6, NDUFC1, NDUFC2, NDUFS4, NECTIN2, NEDD4, NEDD9, NEIL1, NEK3, NELFB, NELFE, NENF, NES, NETO2, NEURL1B, NFAT5, NFE2L1, NFIA, NFIB, NFIC, NHERF2, NHSL1, NIBAN2, NID1, NID2, NKX2-3, NLRP1, NME1, NME4, NMRK1, NNMT, NOB1, NOD1, NOL4L, NOS3, NOSTRIN, NOTCH1, NOTCH4, NOVA1, NOVA2, NOX4, NPC2, NPDC1, NPR1, NQO1, NR2F1, NR2F2, NR2F6, NR4A1, NR5A2, NRARP, NREP, NRGN, NRN1, NRP1, NRP2, NSRP1, NSUN6, NT5C3B, NT5E, NTAN1, NTHL1, NTN4, NTPCR, NUAK1, NUCB1, NUCB2, NUCKS1, NUDT14, NUDT3, NUMA1, NUPR1, NXN, NYNRIN, OAF, OAS3, OAZ2, OCIAD1, ODF2L, OIT3, OLFM1, OLFML2A, OR51E1, OSBPL10, OSBPL1A, OSMR, P3H2, P4HA3, PABPC4L, PACS2, PAIP1, PALD1, PALM, PALMD, PAM, PARVA, PARVB, PASK, PBX1, PCDH1, PCDH12, PCDH17, PCGF2, PCMTD1, PCMTD2, PCSK5, PDCD5, PDCD6, PDCL, PDE10A, PDE2A, PDE7B, PDE8A, PDE9A, PDGFB, PDGFD, PDK4, PDLIM1, PDLIM3, PDLIM4, PDLIM5, PDLIM7, PEA15, PEAK1, PEAR1, PECAM1, PEF1, PELO, PEMT, PFDN1, PFDN4, PFKM, PFN2, PGF, PGM2L1, PGM5, PGRMC2, PHACTR2, PHACTR4, PHC2, PHF14, PHLDA3, PHLDB1, PHYH, PHYHD1, PIAS3, PICALM, PIEZO1, PIEZO2, PIK3C2A, PIK3C2B, PIK3R3, PIM3, PINK1, PIP4K2B, PIP5K1C, PITPNA, PITPNM2, PKD2, PKIG, PKN3, PKP4, PLA1A, PLAAT3, PLAC9, PLAT, PLCB1, PLCB3, PLCB4, PLCD3, PLCG1, PLCXD3, PLEC, PLEKHA1, PLEKHG1, PLEKHG2, PLEKHG5, PLK2, PLK3, PLOD1, PLOD2, PLOD3, PLPP1, PLPP3, PLPPR2, PLSCR1, PLSCR4, PLVAP, PLXNA2, PLXND1, PMEPA1, PML, PMP22, PNMA8B, PNP, PNPLA2, PODXL, POFUT4, POLE4, POLG2, POLR2F, POLR2H, POLR2I, POLR2L, POMP, PON2, POSTN, PPARG, PPFIA3, PPFIBP1, PPIA, PPIC, PPM1F, PPP1R13B, PPP1R14A, PPP1R14B, PPP1R16B, PPP1R3B, PPP1R9B, PPP2CB, PPP2R2A, PPP3CA, PPP5C, PPT2, PRCP, PRDX1, PRDX2, PRDX6, PREX2, PRICKLE2, PRKAR1A, PRKAR1B, PRKAR2A, PRKD2, PRMT1, PROCR, PROS1, PRP4K, PRPSAP1, PRRC2B, PRRT1, PRSS23, PRTG, PRX, PRXL2A, PRXL2C, PSMA3, PSMA7, PSMB5, PSMB6, PSMB7, PSMC1, PSMC3, PSMG2, PSMG4, PTGR1, PTK2, PTK7, PTMA, PTMS, PTOV1, PTP4A3, PTPN12, PTPN14, PTPRB, PTPRG, PTPRK, PTPRM, PTPRN2, PTPRR, PTS, PTTG1IP, PURA, PURB, PXDC1, PXDN, PXN, QKI, QRFPR, QTRT1, QTRT2, RAB11A, RAB11B, RAB11FIP5, RAB13, RAB1A, RAB1B, RAB2A, RAB3C, RAB5C, RAB6A, RABAC1, RABGAP1, RAC1, RACK1, RAI14, RALA, RALB, RALBP1, RALGAPA2, RALGDS, RAMP2, RAMP3, RANBP1, RANBP17, RAPGEF1, RAPGEF2, RAPGEF3, RAPGEF4, RAPGEF5, RAPH1, RARA, RARG, RASA4, RASAL2, RASGRF2, RASGRP3, RASIP1, RASL10A, RASSF9, RBFOX2, RBM42, RBM43, RBMS1, RBMS2, RBMS3, RBP1, RBP5, RBP7, RBPMS, RCAN1, RCN1, RCN3, RDX, REEP3, RELA, RELL1, RERE, REXO2, RFC3, RFK, RFLNB, RFTN1, RFTN2, RGCC, RGL2, RGMB, RGS12, RGS16, RGS3, RGS7BP, RHEB, RHOA, RHOB, RHOBTB1, RHOC, RHOJ, RHPN1, RILP, RILPL1, RIMKLB, RIN1, RIN2, RIPOR1, RNASE1, RND1, RNF144A, RNF145, RNF180, RNF217, RNF7, RNH1, ROBO1, ROBO4, ROCK2, ROM1, ROMO1, RPH3AL, RPL12, RPL24, RPL26L1, RPL29, RPL36, RPL37A, RPL8, RPP40, RPS18, RPS27L, RPS28, RPS6, RPS6KA2, RRAGA, RRAS, RRBP1, RSPO3, RSU1, RTF1, RTN2, RTN4, RTRAF, RUMY2, RUNDC3B, RUNX1T1, RUVBL2, RYK, S100A10, S100A11, S100A13, S100A16, S1PR1, SAMD14, SAMM50, SASH1, SAV1, SBF2, SCAMP5, SCAND1, SCARA3, SCARB1, SCARB2, SCARF1, SCCPDH, SCGB3A1, SCHIP1, SCN1B, SCN4A, SCRN2, SDCBP, SDCBP2, SDF4, SEC11A, SEC14L1, SEC23A, SEC62, SELE, SELENOM, SELENON, SELENOP, SELENOW, SELP, SEMA3F, SEMA3G, SEMA4A, SEMA4C, SEMA6A, SEMA6B, SEMA6C, SEMA6D, SERBP1, SERF2, SERINC3, SERPINB6, SERPINE1, SERPING1, SERPINH1, SERTAD1, SERTAD4, SETD7, SF3B3, SF3B6, SGCB, SGK1, SH2B3, SH2D3C, SH3BGRL2, SH3BP4, SH3BP5, SH3D19, SH3GL1, SH3GLB1, SH3PXD2A, SH3PXD2B, SH3RF3, SHANK3, SHC1, SHC2, SHE, SHISA2, SHISA4, SHISA5, SHROOM1, SIAH1, SIVA1, SKI, SKIC8, SKIDA1, SKIL, SLC12A2, SLC12A4, SLC12A5, SLC14A1, SLC16A14, SLC22A17, SLC25A3, SLC25A37, SLC29A1, SLC35G2, SLC38A2, SLC39A1, SLC3A2, SLC41A3, SLC44A1, SLC44A2, SLC48A1, SLC66A2, SLC9D1, SLCO2A1, SLFN5, SLIRP, SLK, SMAD1, SMAD5, SMAD6, SMAD7, SMAD9, SMAGP, SMARCE1, SMC4, SMIM30, SMOX, SMTN, SMURF2, SNAI1, SNAI2, SNCAIP, SNCG, SNED1, SNRK, SNRPD1, SNRPE, SNRPF, SNTB2, SNU13, SNX3, SNX7, SNX9, SOCS2, SOCS3, SORBS2, SORBS3, SOS1, SOX12, SOX13, SOX17, SOX18, SOX4, SOX7, SPAAR, SPAG9, SPARC, SPARCL1, SPATC1L, SPATS2, SPATS2L, SPINK5, SPNS2, SPR, SPRED2, SPRY1, SPRY4, SPTAN1, SPTBN1, SPTLC2, SPTSSA, SQSTM1, SREK1, SREK1IP1, SRGAP2, SRGAP2B, SRGAP2C, SRI, SRM, SRP14, SRP72, SRRM2, SSB, SSUH2, ST6GAL1, ST6GALNAC3, ST8SIA6, STAB1, STARD13, STARD3, STARD9, STAT3, STAU1, STC1, STC2, STING1, STK25, STK3, STK38L, STMN1, STOM, STON1, STOX2, STRN4, STX2, STXBP1, SUGT1, SULF2, SULT1A3, SUMO2, SUN1, SVIL, SVIP, SWAP70, SWI5, SYBU, SYCE1L, SYDE1, SYNE2, SYNE3, SYNPO, SYPL1, SYT15, SYT7, TACC1, TACC2, TACR1, TAF15, TAF1C, TAGLN2, TAL1, TAMALIN, TANC1, TAOK2, TAX1BP3, TBC1D15, TBC1D16, TBKBP1, TBX6, TBXA2R, TCAF1, TCEA2, TCF15, TCF4, TCF7L1, TCF7L2, TCIM, TCN2, TDRD10, TDRP, TEAD1, TEAD2, TEAD4, TECPR1, TEK, TFF3, TFPI, TFPI2, TGFB1I1, TGFBR2, TGFBR3, TGM2, THBD, THBS1, THEM6, THSD1, THSD7A, THY1, TIE1, TIMM13, TIMM8B, TIMP2, TIMP3, TIMP4, TINAGL1, TIPE1, TJP1, TJP2, TLCD2, TLE2, TLL1, TLNRD1, TM2D2, TM4SF1, TM4SF18, TM9SF3, TMC7, TMCC3, TMEM100, TMEM109, TMEM11, TMEM115, TMEM121, TMEM132A, TMEM140, TMEM147, TMEM14A, TMEM14C, TMEM150C, TMEM165, TMEM178A, TMEM179B, TMEM18, TMEM184B, TMEM204, TMEM205, TMEM219, TMEM233, TMEM245, TMEM255B, TMEM258, TMEM273, TMEM39B, TMEM43, TMEM44, TMEM50A, TMEM54, TMEM88, TMEM94, TMOD2, TMOD3, TMSB10, TMTC1, TNFAIP1, TNFRSF10B, TNFRSF10C, TNFRSF10D, TNFRSF1A, TNFRSF4, TNFSF10, TNIP2, TNK2, TNPO1, TNS1, TNS2, TNXB, TP53I11, TP53I3, TPD52L1, TPGS1, TPM1, TPM4, TPRKB, TPST1, TRAF3IP2, TRAM2, TRIL, TRIM24, TRIM25, TRIM47, TRIM56, TRIO, TRIOBP, TRIP10, TRMT112, TSC2, TSC22D1, TSHZ2, TSHZ3, TSLP, TSPAN12, TSPAN13, TSPAN14, TSPAN15, TSPAN18, TSPAN2, TSPAN3, TSPAN4, TSPAN9, TTC28, TUBA1A, TUBA1B, TUBB4B, TUBB6, TUBG1, TUG1, TUSC1, TUSC3, TUT1, TWF1, TXN, TXNDC17, UACA, UBC, UBE2H, UBE2J1, UBTD1, UBXN6, UCK2, UFD1, UGCG, UGGT2, ULBP2, UNC119B, UPP1, UQCC5, UQCRQ, URM1, UROD, USHBP1, USP22, USP31, UTP11, UTRN, VAMP3, VAMP5, VANGL1, VASH1, VAT1, VAX2, VCAM1, VCL, VEGFC, VEZT, VGLL4, VIM, VKORC1, VSIG10, VWA1, VWF, WARS1, WASF2, WASF3, WASL, WDR54, WDR83OS, WFS1, WLS, WSB1, WSCD1, WTIP, WWTR1, XAF1, YAP1, YBX1, YBX3, YEATS2, YES1, YIPF3, YPEL2, YWHAE, YWHAG, YWHAH, ZBTB16, ZBTB46, ZBTB8A, ZC3H7B, ZCCHC24, ZDHHC14, ZDHHC3, ZDHHC8, ZEB1, ZFP36L1, ZFTA, ZFYVE21, ZFYVE9, ZHX3, ZMIZ1, ZMYND11, ZNF205, ZNF22, ZNF280D, ZNF358, ZNF366, ZNF385D, ZNF415, ZNF423, ZNF428, ZNF436, ZNF462, ZNF467, ZNF503, ZNF521, ZNF532, ZNF541, ZNF580, ZNF608, ZNF676, ZNF677, ZNF704, ZNF771, ZNHIT1, ZNRF1, ZSCAN18, ZSWIM4
